Paper: PMC7419486
Gene lists read by software from the paper's tables and supplementary files (Rummagene). Names were converted to human gene symbols, whatever the organism studied; row order is not kept.

Column: 415_2020_9865_MOESM1_ESM.docx-1-Gene
Caption: Supplementary file1 (DOCX 57 kb)
Genes (48): ACTA2, ADAMTS2, B3GALT6, B4GALT7, BGN, CHST14, COL1A1, COL1A2, COL3A1, COL5A1, COL5A2, DCHS1, EFEMP2, ELN, EMILIN1, FBLN5, FBN1, FBN2, FKBP14, FLNA, FOXE3, GANAB, LOX, LTBP2, LTBP4, MAT2A, MFAP5, MYH11, MYLK, NOTCH1, PKD1, PKD2, PLOD1, PLOD3, PRDM5, PRKG1, SKI, SLC2A10, SLC39A13, SMAD2, SMAD3, SMAD4, TGFB2, TGFB3, TGFBR1, TGFBR2, TNXB, ZNF469

Column: 415_2020_9865_MOESM1_ESM.docx-2-Gene
Caption: Supplementary file1 (DOCX 57 kb)
Genes (5): DNAH9, EDIL3, EDNRB, GGA3, NEK4
